Source: Rummagene, which extracts columns of genes from supplementary tables. Genes are given as human symbols even where the study used another organism, and not in the table's order.

Genes (19): CTR9, GTF3C1, GTF3C2, GTF3C3, GTF3C4, GTF3C5, HDAC1, LEO1, LIG3, MECP2, NEIL2, PAF1, PDXK, POLB, SIN3A, SKIC8, SMARCA2, SMARCE1, XRCC1
Column: MSB-16-e9500-s003.xlsx-Figure2I-Unnamed_1
Caption: Source Data for Figure 2  Click here for additional data file

Paper: PMC7538195
